Source: Rummagene, which extracts columns of genes from supplementary tables. Genes are given as human symbols even where the study used another organism, and not in the table's order.

Genes (760): ABHD16A ABI1 ACAA2 ACADVL ACAP2 ACAT2 ACLY ACO2 ACOX1 ACSL1 ACSL4 ACSS1 ACTB ACTBL2 ACTN1 ACTN4 ACTR1A ACTR2 ACTR3 ADAM10 ADAM8 ADGRE3 ADISSP ADPGK ADSL ADSS2 AGL AHCY AIF1 AK2 AKR1A1 AKR7A2 ALAD ALB ALDH16A1 ALDH3B1 ALDOA ALDOC ALOX12 ALOX15 ALOX5 AMPD2 AMPD3 ANK1 ANKRD44 ANO6 ANP32A ANPEP ANXA1 ANXA11 ANXA3 ANXA4 ANXA5 ANXA6 ANXA7 AP1B1 AP1M1 APAF1 APCS APMAP APOBR APP ARAP1 ARCN1 ARF3 ARF6 ARG1 ARHGAP1 ARHGAP25 ARHGAP45 ARHGAP9 ARHGDIA ARHGDIB ARHGEF1 ARPC1B ARPC2 ARPC3 ARPC5 ARRB1 ARRB2 ASAP1 ATG3 ATP1A1 ATP2A3 ATP2B4 ATP5F1A ATP5F1B ATP5PB ATP6V0A1 ATP6V1A ATP6V1B2 ATP6V1F ATP8A1 AZU1 B2M BASP1 BCAP29 BCAP31 BID BIN2 BKGD BLMH BPI BROX BST1 C3 C4BPA C5AR1 CA1 CA4 CALD1 CALM1 CALR CAMP CAND1 CANX CAP1 CAPG CAPN1 CAPZA1 CAPZA2 CAPZB CAT CAVIN2 CBL CCDC62 CCT2 CCT3 CCT5 CCT6A CCT7 CD177 CD226 CD36 CD55 CD59 CD5L CD9 CDA CDC42 CDC50A CEACAM1 CEACAM6 CEACAM8 CELF2 CFL1 CFP CHCHD3 CHI3L1 CHORDC1 CKLF CLIC1 CLIC4 CLTC CLU CMIP CNDP2 CNPY2 COMT COPA COPB1 COPB2 CORO1A CORO1C COX4I1 COX6C CPNE2 CPNE3 CPPED1 CPT1A CR1 CRKL CS CSK CSNK2A1 CSRP1 CSTB CTPS1 CTSA CTSC CTSG CYB5R3 CYBA CYBB CYCS CYFIP2 CYP4F3 CYRIB DARS1 DBI DBNL DCTN1 DCTN4 DDB1 DDTL DDX1 DDX39B DEFA3 DGKA DHX9 DIAPH1 DLD DMTN DNAJA2 DNAJB11 DNAJC13 DNAJC5 DNM1L DNM2 DOCK11 DOCK8 DPY19L1 DSG1 DSTN DYNC1H1 DYNLL1 DYSF EEF1A1 EEF1G EEF2 EFHD2 EHD1 EHD3 EIF3A EIF3B EIF3I EIF3L EIF4A1 EIF5A ELANE ELMO1 EMB EMILIN1 EML4 ENO1 EPB41 EPB42 EPX ERP29 ERP44 ESD ESYT1 EWSR1 EXOC4 EZR F13A1 F5 FABP5 FAH FAM162A FCER1G FCGR3B FCN1 FERMT3 FGA FGB FGG FGR FHL1 FHOD1 FKBP1A FLG2 FLII FLNA FLOT1 FLOT2 FMNL1 FN1 FOLR2 FPR1 FPR2 FTH1 FTL FYB1 G6PD GAK GANAB GAPDH GATD3 GBE1 GCA GDI1 GDI2 GLIPR1 GLIPR2 GLRX GMIP GNA13 GNAI2 GNAI3 GNAQ GNAS GNAZ GNB1 GNB2 GNB4 GNG2 GNPDA1 GP1BA GP1BB GP9 GPD2 GPI GPSM3 GRB2 GRHPR GRK6 GRN GSN GSPT1 GSR GSTO1 GYG1 GYS1 H2AC11 H3-7 H4C1 H6PD HADH HADHA HADHB HAGH HBA1 HBB HBD HCK HCLS1 HINT1 HINT3 HK1 HK3 HLA-A HLA-B HMGB1 HMGB2 HNRNPA2B1 HNRNPA3 HNRNPD HNRNPF HNRNPK HNRNPL HNRNPM HNRNPU HP HPSE HRNR HSD17B4 HSP90AA1 HSP90AB1 HSP90B1 HSPA1A HSPA4 HSPA5 HSPA8 HSPD1 HSPE1-MOB4 HTATIP2 HUWE1 HYOU1 ICAM3 IDH1 IDH2 IGF2R IGLL5 IL16 ILK IMPDH1 IMPDH2 IQGAP1 IQGAP2 ITGA2 ITGA2B ITGA6 ITGAM ITGAX ITGB1 ITGB2 ITGB3 ITGB5 ITPR1 KEL KPNB1 KPRP KRT1 KRT10 KRT14 KRT16 KRT2 KRT6B KRT9 LASP1 LCN1 LCN2 LCP1 LDHA LDHB LGALS3 LHFPL2 LILRB2 LILRB3 LIMS1 LMAN1 LMAN2 LMNB1 LRRFIP1 LSP1 LTA4H LTBP1 LTF LYN LYZ MANF MAOB MAP2K2 MAPK1 MAPK14 MAPRE2 MAT2B MCEMP1 MCU MDH1 ME2 MEMO1 MGAM MGLL MME MMP9 MMRN1 MNDA MOB1B MOGS MPO MPP1 MSN MSRA MTAP MTPN MVP MYADM MYH9 MYL12B MYL6 MYO1F MYO1G NAGK NAMPT NANS NAPA NARS1 NBEAL2 NCF1 NCF2 NCF4 NCKAP1L NDUFA12 NDUFAB1 NDUFS2 NDUFV1 NFKB1 NHERF1 NIBAN1 NIPSNAP3A NLRC4 NME1 NMI NPEPPS NPLOC4 NPTN NT5C2 OLA1 OLR1 ORM1 OSTF1 OTUB1 P2RX1 P4HB PA2G4 PACSIN2 PADI2 PADI4 PAFAH1B1 PAK2 PARVB PCBP2 PCMT1 PCYOX1L PDCD6 PDCD6IP PDE5A PDIA3 PDIA4 PDIA6 PDLIM1 PDLIM7 PDXK PEBP1 PECAM1 PF4 PFAS PFKL PFKP PFN1 PGAM1 PGD PGK1 PGLYRP1 PGM1 PGM2 PIK3CG PILRB PIP4K2A PKM PLAUR PLBD1 PLCG2 PLEC PLEK PLG PLIN3 PLPBP PLSCR1 PNP PPBP PPIA PPIB PPM1A PPP1CC PPP2CB PPP2R1A PRAM1 PRDX1 PRDX2 PRDX3 PRDX5 PRDX6 PREP PREX1 PRG2 PRKAA1 PRKACA PRKAR1A PRKCB PRKCD PRKCSH PRSS57 PRTN3 PSAP PSMA1 PSMA2 PSMA3 PSMA5 PSMA6 PSMA7 PSMB1 PSMB4 PSMB7 PSMC5 PSMD1 PSMD11 PSMD12 PSMD13 PSMD2 PSMD6 PSMD7 PSME1 PSME2 PSTPIP2 PTGS1 PTPA PTPN12 PTPN23 PTPN6 PTPRC PTPRE PTPRJ PTX3 PXN PYGB PYGL RAB10 RAB11A RAB14 RAB1B RAB21 RAB2A RAB31 RAB32 RAB35 RAB7A RAC1 RAC2 RALB RAN RAP1A RAP1B RASA3 RASGRP2 RBBP4 RCSD1 RDH11 RDX RETN RGS14 RHOA RHOG RNASE2 RNASE3 RNH1 RNPEP RO60 ROCK2 RP2 RPN1 RPS10-NUDT3 RPS4X RPS6KA1 RSU1 RTN3 RTN4 S100A12 S100A6 S100A8 S100A9 SACM1L SASH3 SBSN SDHA SEC23A SELP SEPTIN6 SEPTIN7 SERPINA1 SERPINB1 SERPINB10 SERPINB6 SERPINB9 SFPQ SH3BGRL SIRPA SKAP2 SKP1 SLC25A5 SLC2A1 SLC2A3 SLC44A1 SLC44A2 SLC4A1 SLC9A9 SLCO4C1 SMCHD1 SNAP23 SND1 SNRPD2 SNX27 SOD2 SORD SPARC SPTA1 SPTAN1 SPTB SPTBN1 SQOR SRC SRI SSRP1 STAT3 STAT5A STING1 STIP1 STK10 STK4 STOM STX11 STXBP2 STXBP5 SULT1A1 SULT1B1 SUN2 SVIL SYK SYNE1 SYTL4 TAGLN2 TALDO1 TAOK3 TAPBP TBCA TBXAS1 TCIRG1 TCN1 TCP1 TES TF TGFB1I1 THBS1 TICAM2 TIMP1 TKFC TKT TLN1 TM9SF2 TMED2 TMEM43 TMOD3 TMSB4X TMX1 TNIK TOR1AIP1 TPI1 TPM1 TPM3 TPM4 TPP1 TPP2 TPT1 TRIM25 TSN TUBA1B TUBB1 TUBB4B TUFM TWF2 TXNRD1 UBA1 UBA6 UBA7 UBB UBE2I UGGT1 UGP2 UNC13D UQCRB UQCRC1 UQCRC2 USO1 VAPA VASP VAT1 VAV1 VCL VCP VDAC1 VDAC3 VIM VNN1 VNN2 VPS35 VSIR VWF WARS1 WASHC4 WDR1 YARS1 YWHAB YWHAE YWHAQ YWHAZ ZC3HAV1 ZNF207 ZYX
Column: NIHMS1774069-supplement-Supplementary_file_1.xls-Munka1-Unnamed_2

Paper: PMC8851677
